Gene lists read by software from the paper's tables and supplementary files (Rummagene). Names were converted to human gene symbols, whatever the organism studied; row order is not kept.

Genes (5): TLR2 TLR3 TLR4 TLR7 TLR8
Column: microorganisms-11-00689.nxml--Unnamed_0
Caption: IFNλ3 (p = 0.022) but not for IFNλ1 or 2 mRNA in BAL cells (**Table 2**)  IFNλ and TLR gene expression in COVID-19 patients with and without secondary bacterial pulmonary infectionsGeneIFNλ1IFNλ2IFNλ3TLR2TLR3TLR4TLR7TLR8

Paper: PMC10058642
